Paper: PMC4521793
Source: Rummagene, which extracts columns of genes from supplementary tables. Genes are given as human symbols even where the study used another organism, and not in the table's order.

Column: pone.0134226.s012.xlsx-S12_Table-Unnamed_0; pone.0134226.s011.xlsx-S11_Table-Unnamed_0
Caption: in comparison with after intranasal PBS challenge (Fig 5A and 5B and S11 and **S12**)  Individual data depicted in Fig 5B.(XLSX)  Click here for additional data file
Genes (10): CCL11, CCL22, CCL24, CCL5, CXCL1, CXCL2, IL13, IL17A, IL4, IL5
